Paper: PMC6887656
Gene lists read by software from the paper's tables and supplementary files (Rummagene). Names were converted to human gene symbols, whatever the organism studied; row order is not kept.

Column: Table_1.xlsx-Sheet1-The_specific_primers_sequences_for_QRT-PCR
Caption: The specific primers were designed with Primer5 software, and the sequences are listed in **Table S1**  Click here for additional data file
Genes (21): SMYD1 FGF12 MYOG TNNI1 SGCA MEF2C TNNC1 MYL6 ACTN2 TNNT1 MYH4 EGR3 MYL2 MYL6B MYOF TCAP MYH6 MYH8 MYH13 MYL1 MYOD1
